Gene lists read by software from the paper's tables and supplementary files (Rummagene). Names were converted to human gene symbols, whatever the organism studied; row order is not kept.

Genes (6): BMI1, EED, EZH2, RING1, RNF2, SUZ12
Column: 13059_2021_2572_MOESM9_ESM.xlsx-PRC1_PRC2_data-PRC_subunit
Caption: not given above, were as follows (all download links are listed in Additional File **9**)  Additional file 9. Download links for annotation data used throughout the manuscript

Paper: PMC8734071
